Paper: PMC3440516
Source: Rummagene, which extracts columns of genes from supplementary tables. Genes are given as human symbols even where the study used another organism, and not in the table's order.

Column: v1.xml-Table_2-Unnamed_0
Genes (13): IL5 IL15 CXCL10 CXCL9 CCL2 CCL5 CALCA IL17A VEGFA IL13 IL6 IL7 IL9

Column: v1.xml-Table_4-Unnamed_0
Genes (8): CXCL10 IL10 IL7 IL15 CALCA IL9 VEGFA IL2
